Gene lists read by software from the paper's tables and supplementary files (Rummagene). Names were converted to human gene symbols, whatever the organism studied; row order is not kept.

Genes (1107): POLRMT, GABRD, CACNA1I, ASB7, PRDM16, KMT2C, ATP8A2, STX8, MYOM3, SCN5A, ALDH1A3, ACAA2, IGF2BP1, ADM5, SRD5A2, PMS2, DLG5, PDXK, JAG2, ZNF738, LINGO1, WDFY4, ZNF709, OR10C1, LRFN2, MTUS2, KRT38, NEK10, ZDHHC9, HDGFL2, TRPV5, ZNF90, KNDC1, AGRN, CHRNA4, ZNF682, MORN1, ADCY8, PPP2R1A, SMDT1, RPTOR, EEPD1, ZNF516, ZNF721, RGS9, SPOCK1, RALGPS2, ZXDC, CTNNA2, PNPLA3, ZFYVE28, IRX3, CLTCL1, RFX8, SRRM3, TBCD, SMKR1, RASA3, STK33, DNAH17, MBD3L4, GABRB3, SNORC, RAB7A, TIPE3, COBL, CNGA3, ING5, UXS1, ULK4, RGS7, PIEZO2, PFKP, C6orf118, CCDC198, FRMD3, OCM2, RPS27, EHMT1, ZNF124, KIF26A, KBTBD7, TRMU, CALY, SEL1L2, HK3, SCNN1D, NXF2B, ASMTL, PRKAR2A, TAC1, IQCF6, FZD9, CNIH3, LCE2C, SYNPR, ZNF43, USH1C, BACE2, NDE1, CTSL, TMPRSS5, RAP2A, JAKMIP3, KLK12, CYP2C19, SLC25A48, CLXN, TXNL4A, CASZ1, GLRX5, SLC35G4, CRTC1, ZNF568, SCTR, MBTPS1, BRD3, DIP2C, LDB3, DPP6, S100A7A, SLC6A13, TTLL2, MLST8, RASGEF1A, KIF26B, FOXP3, NID1, DPP10, PPIE, ZNF180, FAHD2A, NSG1, GRIN2B, PTPRN2, ZMIZ2, FCAR, MUC5AC, C1orf174, RYR1, INAVA, ZNF226, MTR, IL2RB, BBS10, ZNF138, NEU4, CRACDL, PRLH, MKRN3, B3GLCT, ZNF529, STUM, KHDC1L, EIF5AL1, HAUS5, GRM8, DRD5, PRMT8, IMPG1, BBLN, LANCL3, CACNA1A, STX2, TBL1X, CELSR1, LRTM2, ALK, GRHL1, RAD18, GALR1, SPATA31D3, SFMBT2, ZFP41, FAAP24, C1QL2, FGF4, NPIPA1, S1PR3, ZNF527, ASPDH, SFTPD, ACAN, CNPY1, TVP23C-CDRT4, TRAF3, C10orf143, CCND3, AFAP1, ADAMTSL2, ATP13A1, SDK2, ZNF479, METTL2B, FLACC1, MUC22, PARVB, ITPK1, TNFRSF13B, VAV2, PYM1, FRMD4A, ASB18, FBLN1, CGB8, MFSD11, PARP8, PRB1, AHRR, WNK2, EDN2, ALPK3, CTIF, MEX3C, TAF1C, DYRK1A, INTS7, GPR35, GDPD2, SEC16B, PSPN, ADGRA1, SNAP47, ZDHHC15, LAMC2, PDGFA, VSIG10L, MTMR8, TSPAN11, KRTAP11-1, RBM10, HS6ST1, UBASH3A, MAN2B2, TTC32, OLAH, ZNF626, RAP1GAP2, GATA6, KCNB1, AIFM1, SMIM12, CCL25, POLN, IQSEC3, WSCD1, OR4C15, JPH2, MDGA1, THOC2, RBAK-RBAKDN, TUBB6, CALD1, PTGR3, PSMC1, UGT1A6, WDR7, BICRA, ITSN1, ISCA1, TCEANC2, CHRNB3, GNG7, STMP1, PRELP, RGS4, EMILIN3, SMURF1, GHRHR, KCNQ1, GPER1, OBSCN, RAB40C, ADCY5, ZNF185, BCL11B, XKR4, KCNG1, WDR37, KRT16, GCOM1, DYSF, HJURP, UPF3B, ZBTB42, IVL, COL23A1, DMXL2, AGBL1, DLGAP2, KCNS3, SERPINA12, ZNF718, NKD1, MAGEA12, ZNF732, CPXM2, FAM3B, ZNF677, POTEC, DHRS2, SORCS2, ZNF675, HRH2, CUX1, KCNH6, HPCAL1, GNG4, LOXHD1, ELF3, BTNL9, IMMP2L, COL5A1, BANP, TUBA3E, TEKT5, ZNF100, CIMIP2C, TRIO, ARHGAP23, UNC93B1, PXDNL, HHAT, SDK1, BDNF, LY6D, TBC1D1, ATP6V1E1, EXOC3, CERS4, VWA5B1, OPRK1, ZNF729, OR52L1, OR10J5, CYP4F22, SCARB1, GHITM, ACKR3, CUX2, CIB4, BARX1, ARHGAP26, TRPM4, SERINC5, NKAIN1, ATP4B, ZNF823, ZDHHC3, VPS53, OR10P1, BPI, CCL20, GALNTL5, ZNF85, PLB1, OR4F6, FGFR2, PFKFB3, MTCL1, SKI, WNK3, COL13A1, HTR5A, CRYL1, CHDH, GALNT2, ASPG, ZMYM3, DAXX, ZNF567, ABR, FAM53B, CACNA1S, PJA1, ZNF585A, PKD1L1, TMEM114, WDPCP, RBL2, TRIM64C, ARX, HIBADH, PID1, TUBA3C, OR8S1, CNTN4, GAGE8, CEP164, LDHD, PTPRF, NTPCR, ZNF57, RTN4RL1, ARHGEF10, CBFA2T3, FXYD4, PTDSS2, C22orf42, ARHGAP20, TRPM8, DGCR8, GOLGA6L4, MAEA, SLC10A3, GYPC, QTGAL, PNMA6A, DLGAP4, LARGE1, LIPI, RASGEF1C, MRPS6, LGSN, MLC1, MRPS17, HMGB3, CLEC5A, PTPRU, L3MBTL1, WFDC1, ZNF398, ZBTB47, ZDHHC20, SEMA5A, ZNF7, ZNF91, ZNF430, HOGA1, TMEM131, HNRNPH1, ZNF750, TFCP2L1, HPSE2, CLDN3, KCNG2, IGF1R, BRF1, MYT1L, ZNF613, ZNF605, OR14J1, MPPED1, PLEC, FAM53A, SEC14L3, C3, CXCL14, LRGUK, ZNF534, AXDND1, CSMD2, ARHGEF4, ZNF770, SLC35F3, DENND2B, CCZ1B, LYZL4, YJU2, UNC13B, INTS11, MEX3D, ASTL, ADRA1D, ASPA, TECPR1, GAL, TRARG1, RFC5, SLC24A4, SMIM10L2A, SNX12, MRPL36, FAAP20, JMJD7, NEBL, CHCHD3, ARHGAP45, HMX1, NEK4, TPGS2, SQOR, EDNRA, SUSD5, A4GALT, CYP26B1, CAMTA1, CLIP2, IZUMO1R, SEL1L3, UNC5D, DHRS7C, ZNF699, MAVS, NGF, ATP10B, GRIK3, CPLX2, PLA2G4C, TOR1AIP2, STK39, KCNMB4, PAX2, MSH2, FMO2, COP1, TFB2M, NT5C1B, CPA2, CHMP1A, ACSBG2, CBLN4, OSBPL10, TACC2, SIMC1, KAZN, ADAMTS8, GPAM, NANOS1, NSG2, HNRNPCL1, SYNJ2BP-COX16, BOD1, CAMK2B, SORCS1, C14orf180, UBE3B, MAGEA11, GAB4, PLEKHM1, RAB12, ADCY3, TEAD4, BCAP31, ADAMTS18, LRRC49, ATP10A, IWS1, PNLIPRP1, ZNF257, ANHX, ZNF121, FAM222A, LIMK1, TSHZ2, CCL24, ASB10, METRNL, MACO1, ZNF232, RNF122, CWH43, PLXNA1, RANGAP1, VCX3A, CDH11, RENBP, OBP2B, FAM170A, SUMF2, GAS7, MYH8, TRABD2B, CHST1, LANCL2, ZSWIM6, SHISAL1, AGTPBP1, AGT, ALDH1B1, PCNX1, PPP1R7, MROH5, CATSPERE, ADAMTSL5, RAB5A, JPH3, PODN, CCDC127, CRTAC1, KLHL29, FGF9, ITGAE, KANSL1, HTR1E, ASPH, VAT1L, TSC22D1, PAPPA2, FZD8, PAK2, RFXANK, KIAA1328, SFRP1, NBAS, AFDN, MCEMP1, KRABD5, ZNF843, ZNF486, SATB2, ITGA8, COL4A1, HLCS, KDM4B, ZNF35, TKTL1, ABCA3, TNS3, EAPP, NBDY, EBF2, STRA6, MSN, MEIKIN, SDR9C7, BAGE4, PARD6G, SHOX, EPHB2, PDILT, INPP5D, C2CD4C, ZNF254, ZBTB7C, ZNF469, TBATA, SV2B, PLA2G2C, ATG7, CCBE1, TECPR2, COG3, MELTF, ERFE, CYP4F8, ZNF74, PCDH1, NTNG2, IGF2, RNGTT, NUBPL, ZC3H12B, RGS12, IL7R, PLPP4, PADI1, CCDC125, CENPN, DUOXA1, PMF1-BGLAP, LHFPL4, ADA2, CCDC60, GDAP2, LILRB4, GMDS, MTG2, WDR27, HMCN2, DISC1, PRLR, GPR31, ANKRD30A, MYO7A, ZNF714, SMIM17, RAB28, ST14, ZFP69, ZNF324, PCSK9, CDK5RAP1, VWA3B, GTF2IRD1, PARN, NECTIN1, UBN1, FAM120B, MAP2K3, EPPK1, PCNT, MYO1F, IFT38, KHDRBS3, CEP63, DEFB116, PTPRG, APELA, CEP112, CSNK1G2, MROH1, ZNF619, TTLL1, GRIK4, ZNF438, LRRC27, FSD1, ZNF778, LRRC3B, OR7C2, PLD5, RAPH1, NSMF, SCAF4, ZNF496, OTUD7A, UNC13A, CT47A7, ZNF248, LPAR2, UBL5, HYDIN, ACOX3, NPSR1, NRG2, PGBD5, GSDMC, FSAF1, SGSH, MAFA, SBNO2, TBX20, ADAMTSL3, PXYLP1, PRR5-ARHGAP8, PABPC1L2A, GPX3, ASCL2, LAMC3, SFSWAP, HTR1A, RHCG, RNASEH1, ADRA1A, PLPPR1, CIMIP7, LMBR1, TMEM178B, HS3ST2, COL6A3, SYT3, SCART1, GRK5, DOCK10, NFX1, CCDC170, SLC38A6, B3GALT5, STS, PLEKHG3, F2RL3, ATF7IP, LRRK1, ADORA1, NXN, BTNL8, TBC1D9B, NUDCD3, ARHGEF7, COPS9, ZNF883, SCNN1G, UNC79, LDLRAD2, MUC3A, FAM120C, GSG1L, ASB3, MAN2B1, QRSL1, OR5W2, ATP6V1C2, TUBGCP5, MOG, TJP3, MYOM2, GLIS3, ICOSLG, MAGED2, GM2A, ZNF157, GLI2, CSF1, CTSH, KRTAP5-4, ZNF783, ZNF727, TSPAN9, LRRC61, TJP1, ERV3-1, PDZRN3, UBE3C, OR9A2, CLDN11, THSD4, TBXAS1, EYA2, SLC28A3, TIA1, SNCG, TBC1D3K, CERS3, OSBPL5, DPY19L1, LINC02210-CRHR1, FSTL4, STPG4, CHST8, ZNF253, TRAPPC9, ZNF865, PLCH2, COX4I1, WFDC11, CLEC17A, OR4C45, SLC35B3, CA10, FAM209B, COQ7, MTM1, LRCOL1, PARVA, POU3F1, CYP4A11, RSPO1, GRM4, RSPH14, NFATC1, ZNF678, TNN, NEDD9, ANKS1B, RBM19, ZNF503, ALOX5, PPP1R15A, NELL1, NOC4L, LRPAP1, LRRC4, HS3ST4, ZNF703, GPRC5D, CXCR2, DYNC2I1, TNRC18, MTNR1A, EPHB1, COMMD1, CADM1, CCR4, ECRG4, EFCAB6, CACNA1H, PRICKLE1, GTSF1L, CYP2F1, CYP4F11, CDH22, ZNF354A, ZNF445, TMEM240, ALG12, KIF16B, ZNRF4, GASK1A, SKA1, KIAA0753, FAM47C, GOLGA6L2, SGCD, BRI3, ZNF92, AGXT, OSCAR, DEGS2, ZSCAN30, SNED1, LHFPL7, CREB3L2, LRRC28, PDE9A, YRDC, THAP4, WNT7B, SGCG, FAM228A, ATP9B, NUAK1, CD81, EHD3, ZAN, RASA2, DOCK3, NIPA2, PPP2R3B, FAM178B, OR2Y1, GRID1, POM121L12, KCNAB1, NOS2, GLB1L2, NDRG1, TMEM38A, ZNF519, SLC18A3, KLF17, SH3PXD2A, RASIP1, SPIDR, FAM20C, CACNA2D3, NRP1, POU4F2, KLF13, TMTC1, TPRX1, FAM90A1, G6PD, EDRF1, CATSPERD, CST11, SHFL, RPH3AL, HS3ST3B1, SPSB1, SH3RF3, OR4Q3, NALF2, ZFPM1, HS3ST3A1, NLRP5, ASB1, ZNF341, C8orf89, FANK1, SLC6A3, SCG2, TMEM63C, GDA, PITRM1, TCF25, RBFOX3, SUSD4, CHD5, KCNU1, CACNA2D2, GTPBP4, AKR1B1, BRD7, CALML3, SMIM21, TMEM132E, BARX2, SYN2, ZNF488, ACOT6, SELENOM, PCMTD2, TBC1D8, BDKRB1, C8orf74, RARB, F8A2, LRFN3, FGGY, AGAP1, SLC39A11, CIMIP1, ADAMTS7, RCAN1, ATP6V0A4, ZFR, NKX1-1, KLHL25, SLCO2A1, SPATA13, TPTE2, CBS, KCNK16, MRC2, ANKRD27, SAXO5, NBEA, PCSK2, COL18A1, ART1, CFAP46, PSD3, TRIM24, PAX4, PRKCB, ZNF14, TOP1MT, LHPP, PTN, GALNT15, LMNB2, ESRRB, ABCA12, ZNF679, DIP2A, CXCL13, RAN, PRKCA, EEF1A2, CSMD1, NTRK2, KIF6, CRCP, SIGLEC16, ZNF557, C11orf87, SDC1, KIAA1217, GGTLC1, PCSK6, NYX, TENM2, GABRA5, B4GALNT4, KIF1A, ZNF25, PRR9, ZNF728, IGSF9B, CRYAA, TTC14, ZNF311, AMPH, POLDIP3, STK32B, CBLN1, PALM, NAGPA, MMP15, GSTA4, AMN1, FRG1, ZNF239, MROH2B, ZNF565, ROPN1B, HHIPL1, KRTAP9-8, ELAC2, CNTNAP5, VTCN1, ZNF570, RAB20, ZBP1, PDCD6, DENND2A, IGBP1, INHBB, HIVEP3, ZNF251, MAP4K4, ARSD, AUTS2, ZNF607, NUDT1, COL6A1, SPTLC1, TMC5, CNTN2, MARCO, PAX7, ZNF536, PLXDC2, FLT4, CCDC93, KCNK2, SPHKAP, GK, ZNF444, STARD8, FGFRL1, CYP11B2, KRTAP5-7, PPEF2, DLG2, EXD3, PDHA1, MAD1L1, FAM216B, GRAMD4, CYP3A43, XPNPEP1, NTN1, SLC9D1, POR, FAT3, RFLNA, LRRC38, HCN4, PODXL, NOD1, NPY4R, SLC25A41, CRISPLD2, MYO5B, SHLD2
Column: pone.0173723.s006.xlsx-C_CD34_AML_A-Gene
Caption: **S5 Table**  dLOCKs.This file contains ten tables labeled A–J.(XLSX)  Click here for additional data file

Genes (786): SOX13, TRIM42, GADD45G, FHOD3, TMPRSS6, ZNF2, SEC14L5, IGLON5, ENTPD1, PRXL2B, ANKRD11, PLK5, JAKMIP1, FEZ1, SLC39A3, LACTBL1, ABCA7, SIPA1L2, SPIRE2, ATP4A, PCNX2, ZNF229, AQP7, DNAH17, LAMA5, CD276, PNMA6A, SHISA2, MRPS22, ADCYAP1R1, ERCC6L2, TMED3, PARG, PRB2, GREB1, MPHOSPH8, FLG, SNX8, RARRES2, PIGZ, POMGNT2, SPON2, RABGEF1, GALNT14, QTGAL, PFKP, RTL6, KLHL40, ACE, ZFP1, TPM3, THEM6, PTPRB, NDUFA10, ZNF354C, ERICH6B, ZNF875, HDAC4, POTED, USP6, TMEM179, THBS2, PRRG1, FAM20B, ZNF431, PRAMEF12, SHISA6, PDXDC1, CDCP2, FAM163A, TBCD, ZNF407, LRATD2, OPN4, ZNF724, HSFX2, MECP2, NECAP2, LYST, ANO7, ACER1, GRB10, KCNK12, WNT3A, CHLSN, TAS1R2, TCL1A, KIF21B, ALLC, CACUL1, FBXL2, MRGPRD, ZNF506, PBX4, GRM2, SALL1, KRT17, GSTA5, SLC25A44, ZNF44, DUSP26, LAS1L, C9orf57, MC3R, RFX2, KRTAP5-1, KIAA0040, LINS1, MMRN2, XKR6, SLC5A3, MAMDC2, ZNF429, ZNF425, VCAM1, MX2, MTNR1B, TMEM45B, C7, CYP11B1, USP46, RHCE, TEKTL1, CACNA1D, PDE10A, NFASC, NPHS2, ANKMY1, PNCK, LRRC18, CCL26, COX8C, AKR1D1, INPP5A, TRAPPC12, ADORA2B, NAAA, SLC45A1, FOXI3, FAH, CT47A6, TUBB4A, PTPRS, ARHGEF9, KCNJ12, GDPD4, MAPK8IP3, BTBD2, OR4N2, JMJD7-PLA2G4B, PHF8, ZNF620, LRRC56, DLGAP2, NPSR1, HECW1, SUGCT, SHPK, CDH23, UMOD, GBX1, PLXNB3, TENT5C, TTC7B, OTOG, CETN2, MYO16, EVL, OR2J2, LYRM9, XIAP, LRRC14, CNTNAP2, FN3K, DGKG, UXT, ZNF101, SPACA5, ACTN1, CLEC3A, MEGF11, ZNF146, OGDH, CDC42BPB, IGFBP1, TSPEAR, NPAP1, ZNF446, POM121, CXorf49, NCAM1, PRAP1, ATG2B, KATNIP, ZNF250, ABO, ZNF680, TMPRSS9, RXRA, ZNF726, GCK, UNC5D, HSPG2, TMIGD2, OPTN, CES1, KCNH1, PTPRT, STX18, CPT1C, HIP1, C16orf90, DSCAML1, COL4A2, SLC29A4, PHACTR3, SULT4A1, MMAB, ASAP1, SCP2D1, BSND, GPR108, PCSK4, SH3PXD2B, KBTBD6, MISP, NDUFA6, ANKRD24, OR4A16, VSTM2A, CAB39, GAB3, PITPNM1, CLIC2, PTP4A3, MRO, REC114, ATP2C2, VN1R5, DDX3X, KLHL3, USP43, GLT1D1, ABI3, GPR75-ASB3, TNFSF11, CD93, C9orf153, MTMR12, DCLK1, ZNF676, ADAMTS14, LCE2B, MANEAL, PRDM2, TRIT1, ETFBKMT, SLC6A1, CPZ, THOP1, SKOR2, TEX29, UVSSA, EN1, LRRC4B, GPR26, YIPF6, SPACA7, MUC5B, SSTR2, SDHAF1, ZG16B, SLX9, ERVV-1, RBFA, KCNQ1, KLHDC7A, FBXW10, PTGIS, KCNMB2, CARD11, C1QA, CELF4, SFTA2, SLC66A2, KCNK5, NPAS2, PLPP2, ZNF684, ZNF333, CAMK2N1, PTK6, ZNF440, ELOA2, ZNF181, ISLR, OPTC, VOPP1, UBE2V2, B3GNT7, SPATS1, RBFOX1, NCOR2, RFC3, NWD1, CCDC71, NCALD, EFHB, IGLL5, NLRP7, CGB5, IL2RG, FBRSL1, SRCIN1, SLC5A1, KPNA2, ZNF846, OR4C16, NCK2, ZNF736, CHCHD2, BDH1, CACNG3, RBMX, MUSTN1, CTAGE1, MC2R, CLVS1, TTC7A, WWC1, OR7E24, POLA1, DOCK1, CRX, ZNF486, SNX20, SLC25A2, PARD3, DDX11, PNPLA7, TAF4, TRIM49B, HTRA3, SNCAIP, PLA2G2A, TFDP1, NRBP2, MEGF6, WWC3, IPO5, FARS2, LHFPL3, BAIAP2L1, LPIN3, NLRP4, RDH16, FAM167A, AGXT2, GDF2, ZFAT, SH3GL3, PPP2R2D, ZNF735, SALL3, CCDC27, KCNK1, KIRREL2, CCDC74B, BFSP1, RP1L1, TRIM51, ZNF502, UGT1A7, C8A, ABHD11, KRTAP19-8, ARHGAP8, RPL31, KCNK13, CYP4Z1, CXCR1, EIF4H, NTSR1, GFPT2, CPA1, ZNF41, NMT2, SPEF2, ADRA2B, ANKRD60, TGM4, MYEOV, ARHGAP44, NECAB2, DAW1, PANX1, NT5C1B-RDH14, SPATA31D1, CD99L2, DEFB115, DNAH5, PRKAB1, OR2V2, KIAA1671, ZNF397, INTS15, PCBP3, SLC12A7, D2HGDH, CACNA2D4, POMT2, NSMCE3, AHSP, SLC35F4, GAGE12I, MFGE8, LELP1, CLEC4M, SHC3, PRSS55, SLC35B4, ZNF730, EMD, SMCP, CD2, SMTN, UNC79, VGLL4, DRICH1, CPAMD8, PYROXD2, ASPNAT, CCRL2, TMPRSS3, GPRIN2, CFAP100, RYR2, EFCAB6, LMF1, NOS1, SOWAHD, DIRAS2, HDAC6, TSGA10, PLIN4, CFAP20, SLC1A7, C10orf120, TSHZ1, FIBIN, DISP3, FAM168B, DGKI, LBP, NGEF, ATP6V1H, IDS, PITPNM3, ATIC, DDX43, CAPN8, GOLGA8S, BMPER, CYP2C18, ADCK5, RPS6KA4, GABRG3, SCARA5, CYP2A13, EIF4A3, GAL3ST2, LIPG, ZBED4, TUBA3D, NLGN4X, ZNF618, TMC7, PKNOX1, DUOXA2, LIMS2, MAB21L4, TAFA5, WNT5A, ITSN2, DYDC1, TWIST2, TRPV4, TRIM4, HS1BP3, SNX29, C19orf73, ZC3H7B, NMNAT2, FGF3, CECR2, ANKRD30B, MYH11, ARL15, SLC28A1, GAL3ST1, BAGE5, CIB4, DOK7, SBSPON, SPSB4, MOB2, DMRTC1B, PLEKHG4B, CYP2E1, NCS1, PACRG, DNAAF1, CLASP1, ZFP14, SLURP1, MAGED4B, SPATA19, FRG2, TLE1, ITGAD, HIRA, NCAN, ZNF141, PKP3, KY, AGK, PRRG3, PCGF3, SHANK2, MYBPH, OR56A5, FAM180A, CELSR1, ZNF837, FKBP6, C1QTNF9, TAF1, SPATA17, ATAD3C, ZNF177, BPIFA2, TMEM213, RGSL1, NAT2, PTPRM, SMIM11, POMZP3, FMO1, ZNF282, NALCN, MTMR14, OR2AP1, SSUH2, FPR3, PENK, GNAS, SFTPA2, ZNF268, ZNF841, CSAG3, MAP4K4, DDX51, INSR, UGT1A10, PGPEP1L, CYFIP1, PPP6R3, PRKCZ, ZNF248, SLC10A7, SOX1, GLB1, PTPRN2, FBN3, DRD1, AQP12B, ZNF473, SMYD3, MYH13, CALN1, LMTK2, HEATR4, IL17REL, GLB1L3, ANKRD18A, CASKIN1, RNF126, MED15, PANK3, TRPV6, C2orf42, UBTD1, AMACR, ZNF461, SCGB3A1, TEX11, ZNF596, ZNF524, MYT1, CAMK2B, NXF2, BTBD16, TMEM98, ARSL, S100B, CASP8, ELF4, MACROD2, OSBPL11, CEP112, CTBP1, ZFP57, ZNF571, CHRNA6, SH2D4B, OR6V1, B3GALT1, UBE3A, BMP7, ACTRT2, TECTB, DUSP22, DNAJB6, ADGRD1, NOL10, ATP11A, ZNF738, KCNK3, DNAAF11, CPNE7, ZNF208, CDYL, CDHR2, TBC1D3F, C16orf82, TNP1, EVX1, SMIM31, GLDN, IGSF5, TMEM37, SEC23IP, SLC6A12, KLK13, CXCL12, DNER, VPS41, NPTX1, GPIHBP1, MAGI2, ST8SIA3, NDUFB11, PAPPA2, SLC7A14, SOX11, ZNF708, ADGRG2, TNIP1, SLC34A2, PKD1L2, USP31, KRTAP9-9, ING1, GLRA1, TMEM255B, PXMP4, ARHGEF18, RIMBP2, CDKN2A, PPL, IRF8, WNT7A, EEF1E1, CACNA1C, PANK2, MAP4K1, ZMYND8, URGCP-MRPS24, UNC93A, GIMAP8, PKD1, ARK2C, NANP, KLKB1, MAGEL2, CYP4F12, ZNF90, ZNF117, ZNF490, PRIM2, ISX, HRH3, ZNF485, CFAP74, PRKCG, SPTSSA, ADCY1, WDFY1, INSIG1, PSAPL1, ZNF595, ZNF610, ITPKB, GALP, VIPR2, PCK1, NRXN3, CDKAL1, ASL, OSBP2, PCDHGB3, APCS, MINDY4, PARVG, SND1, SNTN, SLC36A3, CCT8L2, CABP5, DUS3L, KRABD3, RPS6KA2, OTUD6A, FAM78B, NEBL, PTGES2, ITPRIPL2, DAPK2, ZAP70, AK6, IRS1, SPP2, DBH, SPATC1L, SERPINA1, RPL27A, CDK5RAP2, ENTHD1, BIN1, GOLGA7, CREG2, MAMLD1, SPINT3, GGT1, FERMT1, MUC2, MYLK, MICAL2, KPNA7, RHPN2, XXYLT1, RRM2, CGNL1, MAP1LC3C, IDI2, MKLN1, IFT52, SPTB, CPSF2, TMEM35B, TSR2, ENPP7, PROZ, ZC3H3, SLC37A1, MYRIP, TMEM266, SPMIP5, SERHL2, MUC20, PEPD, AGAP1, VWA3B, COL22A1, CST8, CFAP418, CAMSAP1, CCNL2, EBF3, IQCF5, ZNF221, DNAJC14, OR4S1, ASS1, ZNF107, IL22RA1
Column: pone.0173723.s006.xlsx-C_CD34_AML_A-Gene_1
Caption: **S5 Table**  dLOCKs.This file contains ten tables labeled A–J.(XLSX)  Click here for additional data file

Genes (524): ALDH4A1, SP100, IL17RB, ZNF195, MGAT5B, LMTK2, CEP41, TSNARE1, URGCP, STIMATE-MUSTN1, SLC38A8, CFAP221, ZNF670, RNH1, BTNL3, GARIN5A, NPEPL1, HSFX2, NTN5, KCNK9, TANGO2, NPHP4, TWIST2, SNX19, PROX1, MLLT1, COX6A2, SLC6A19, NSDHL, CXorf65, BORCS8-MEF2B, CST2, GRK1, HAPLN3, SEC22C, ZNF600, ADGRD1, RASL11B, MAGED4, FNDC1, CLEC4A, ADNP2, BEND3, SHC2, HHLA1, EBI3, BHLHA15, ZNF426, TPO, DRC11L, ZNF84, ANO9, BPIFA3, RBP3, CYP19A1, KRTAP5-8, AJAP1, WDR86, ZNF493, FAM181A, CFAP53, ZNF836, GPRIN1, MAPK9, SIN3B, KLK10, PADI3, SLC22A1, NXNL2, KCNE1, MLPH, TSPAN14, SPZ1, ZNF792, MRGPRF, PPDPF, COG7, TUBGCP3, ZNF784, LILRB1, TBC1D3H, LRTM1, CFAP52, ASIC2, ZNF696, PARM1, LYLDT1, OR10H2, LYPD1, ADAMTS16, OTUD5, GAN, SMIM7, GJB1, ACSM5, MUC21, ADAM12, SCLY, ZMYND11, OR4C11, FOLH1, ETFA, HUNK, OGDHL, ZNF585B, KRTAP7-1, ZNF442, AMN, GAGE2D, COMMD5, RAMP3, IGFL3, ZNF487, ZNF430, TPSG1, CDH13, IL1R2, BBOX1, SMYD3, VAPB, KCND3, ZNF786, GPR83, STEAP3, GLI4, IRF4, ZNF853, ZDHHC11, ADARB2, TMEM50A, ZNF433, S100A9, UGT1A8, BSPH1, ZNF716, AURKAIP1, UTP14A, LAMC1, MYH6, MC5R, GIMAP4, ERVV-2, DOC2B, NFRKB, TMEM192, CYP4B1, ANAPC4, NTRK3, FSCN3, ADGRE1, INSYN1, SPPL2B, KCNQ2, CTCFL, RGL4, LCE2A, PRR5, KHDRBS3, OR2AE1, PUDP, GRTP1, RFPL4AL1, SOX7, NAT1, AKAP13, SPRR4, EVC, GPRC5A, SULT2A1, CGB7, KCNG4, CRACR2A, PHF2, CHI3L1, MGAM, OPN1MW2, PRR23A, S100P, PRSS38, PFN4, FCER2, SSX4, CAPN15, RASAL3, ELAC2, ZNF45, LEP, ZNF235, CYB5R5, KRTAP5-2, TFF1, HCN2, OR11A1, KCNQ5, AIPL1, B3GAT1, TICRR, DCDC2C, DUSP28, SLC25A33, TP73, KHSRP, NAA10, ARSF, SFTPA1, LRRC14B, ZFP3, ANO1, DPYSL4, BLK, CPLX1, CTDP1, ALG1, LINGO1, CNGA2, SEC14L6, TTLL10, KLK15, IGSF9B, PIP, CRHR2, WFDC13, RAB41, FMOD, CACNA1E, ZNF34, TTC13, ACTR3B, AQP1, WDR87, SLC19A3, ECHS1, SORCS3, GINS1, AGBL1, RNASEL, NLK, CYP4F3, IQCF2, RPS21, ZNF627, MTAP, ZNF200, AHRR, SLC22A12, COL6A2, REM1, SIAH3, ATCAY, ADCK1, FAM9B, TOX3, PLA2G2C, PAX1, ZNF556, TBC1D28, CCR6, NRN1, IDUA, TMPRSS2, TDRD5, TRIM67, SRGAP3, MRPS5, KRTAP16-1, TMEM238L, MAP3K15, AIP, SLC35D2, MUC12, NSMCE4A, TMEM52, MAGEE2, C16orf95, CSAG1, EIF2AK3, SHISA9, MGMT, TYW1B, SEC61G, BDKRB2, ZNF621, ZNF467, KEL, ROR2, OR6C4, ADAMTS15, SLC36A2, SGK2, KRTAP9-3, ALG1L2, KLF15, SPATA22, COL4A1, TRIM16, SLIT1, CYP4V2, CARD6, HSF2BP, VSTM2B, RRM2, KCNJ6, DIRAS1, WWOX, LONRF1, RHBDD2, LIFR, PNLIPRP2, HERC2, GPR78, MYH14, PLXNA4, KCNJ18, BRINP1, H3-5, ZNF212, MEAK7, MYZAP, GOLM1, TCL1B, EXO5, B3GNT2, LIN7B, MAPT, TESMIN, MYL7, NKD2, GCNT7, LCN1, AQP12A, CTXND1, GALNT9, EPHA8, CRTAP, PCDHGB2, MMP19, TBCD, HDAC4, PTPRJ, TULP2, MAT1A, SERPINA10, MAPKBP1, CCDC33, DAAM2, ZNF506, IFNLR1, PITX1, CARD14, MYO7B, RBAK-RBAKDN, FAM171A1, GNGT2, NUP210L, RXFP3, FTO, LYPD2, ZNF777, COL27A1, KCNF1, C8B, INS-IGF2, PIGG, ARMH4, CALML5, CLSTN2, MSX2, NTSR2, DHCR7, AUTS2, NCAPG2, PRSS21, MT1HL1, BRD1, PRODH2, EGFR, TTC34, GJB6, HNRNPCL3, REEP6, CIDEA, RDH8, ACBD7, MRPL41, STX8, BMP8B, EPHA10, CZIB, SHD, ZNF197, CAMK1D, RFPL2, ZNF519, ADGRE3, RNF32, SYNJ2BP, MTMR1, OTOF, TNFSF14, SMPD4, BRSK2, PNPLA5, SYT17, PIWIL3, THSD4, TRIM71, TUBGCP5, MCM4, RASGRF1, PRMT1, CILP2, ATAD3B, DPEP1, SYT7, DEFB131A, NPTX2, TCERG1L, DFFB, FBXO21, PDPN, ZNF791, GNAZ, F8A1, CT47A5, ZNF454, ITIH6, UNC5A, ABLIM2, CYP2D6, PNMA3, ACOT2, PRKAG2, MMEL1, ABCC12, BECN2, TINCR, CXorf49B, ARMS2, DCAF5, DRC11, CAPSL, SRRM4, NEU2, SERINC2, SLC41A3, TRIML2, MCOLN1, ARHGEF10L, INPP5J, ARMC9, SLC25A5, CACNG8, MIMS2, ZNF559, BRICD5, C1orf185, MAPK4, EXOC4, GALNT1, ZNF324B, CCDC185, GTF2F1, TCP11X2, MTG1, CCDC138, GJA4, C1orf94, ZNF33B, AGBL4, DIP2C, SLC7A9, GSTA1, MUC4, MUC6, TRIM48, ENTREP2, CAPN14, TREX2, HELZ, KIF6, ATF7IP2, FGD1, FAM163B, SVOPL, RFPL3, AP1S3, ZNF717, ATPSCKMT, TNR, TSC2, TBC1D22A, OR56A4, DUOX1, TEX264, ZNF787, CDK7, ETFB, ZNF33A, CYP2B6, TYW1, ERC2, CYP46A1, OR4M1, PRB3, TENM4, RUFY4, LMCD1, DLG3, ZNF98, PMF1, NKX6-2, HGFAC, LONP1, AXIN2, WNK3, F7, CPSF1, MAGEA9, MYBL2, CCR2, FAM50A, ACAP3, LSM14B, SLC25A20
Column: pone.0173723.s006.xlsx-C_CD34_AML_A-Gene_2
Caption: **S5 Table**  dLOCKs.This file contains ten tables labeled A–J.(XLSX)  Click here for additional data file

Genes (332): C1orf159, PHF21B, TPTE2, EDAR, ZNF383, PRR23C, TUNAR, CAPN9, APBA2, COL20A1, IGFL2, CLEC19A, CLN8, NKTR, OXCT2, JMJD4, PCGF3, PKNOX2, LARP4B, SDR16C5, MAMSTR, ADAMTS2, PNLIP, FMO4, CES5A, FOXO3B, CRYBB2, GSTA2, NGB, DRC1, CEP89, RPP38, B4GALNT2, SLIT3, RGMA, STK25, VRK3, INMT, HSFX1, HSPB8, ELFN1, CCDC74A, ZNF586, TIMP1, FCN2, KLHL30, NUDT7, APLP1, GJB3, ADAMTS17, GNL3L, LYNX1, STAP2, LY6E, ZNF852, VAV2, TMEM120A, CPTP, GDF10, SPACA3, SLC13A4, ZNF382, C21orf140, EVC2, ZFP42, UGT1A9, SPMIP9, OXTR, CLEC4G, MCM10, CYP3A7, STK32C, BCO1, IGSF21, AMBP, SGSM1, WDR83, ZNF266, CCR3, BOD1L2, ASTN1, GALNT11, KRTAP5-3, ZNF713, SPIN1, POLD2, CAPN13, ZNF317, DNAJB6, KCTD7, PPFIA3, TFF2, LAMP1, MSH6, LRRC24, ADAM21, SLC2A10, FAM209A, PEX11G, MOCS1, TRPM1, AP5Z1, KLK1, EPN1, CDK16, IKBKG, CBY2, PLA2G4B, ZNF616, MED12, TOX2, KIF26A, RNF212, GALNT9, KHDC1, CGB1, TPSAB1, ANKRD2, UGT3A1, ZNF233, TTC34, TARM1, MUC17, MUCL3, KIF15, GBX2, UBD, PHKB, ZNF302, CEP104, KSR2, PRR22, SCNN1B, YJEFN3, PNMA5, SLC2A9, LY6K, ATAD3A, DAW1, GAGE2E, UBE2D4, HEPHL1, GAK, TLN2, TEX36, LALBA, IGFBPL1, ZNF429, IGSF3, MROH2A, PRSS37, NUPR2, SLC22A2, DYDC2, ACOT4, TSKS, OLFM2, CCK, FAM120B, F8A3, ZNF350, MX1, OR4A15, LCE1E, PRSS50, ACTR3C, GALNT17, TRAF7, DEFB118, KCNK17, GPR39, APLN, AP2A2, ZNF554, PCDHGB1, CATSPER3, EPS8L1, KRTAP4-1, APCDD1L, ZNF707, TEKT3, ZSCAN20, C10orf90, ART5, CPA4, EEF2KMT, SLC25A18, CST3, KATNAL2, SYDE1, LSS, HRAS, S100A8, FRG2C, FAM228B, SERPINA11, ZNF174, NDN, SULF2, SPATA33, CST9L, COL5A3, KDM5A, PRR23E, RCVRN, CPT2, DMRTC1, PCP4, PADI4, SLC25A43, EMC10, ADGRE2, PPP2R2C, RHEB, CHAT, ZNF12, OPN1LW, KRT31, SSX5, TMEM18, CACNA1F, PROM2, WNT9A, LPCAT1, OR10H3, TOLLIP, BAGE3, ZNF441, BPIFA1, LPIN1, ZNF880, KLK11, TMEM130, TRPV1, SOFU1, CIZ1, SYCE1, CYP2D7, FBXO25, NINL, GLUD1, SSC5D, SPINT4, BCOR, ABCF2, ACSM2A, ARSH, OR2V1, GABRE, PRKCZ, ZNF32, KIF25, PDZD11, NR2C2AP, PRB4, STX16, TIMM13, IDH3G, MZT2B, C14orf132, ZNF648, DUOX2, GCC1, DTD1, WIPI2, SIGLECL1, TLK2, KIAA1191, RPL39, SPMAP2, FAM135B, CFAP58, SIGIRR, ZNF540, TMEM132D, KIAA1549, OMA1, APBA3, HAUS8, NFYC, UBE2G2, FAM20C, GABRQ, BAX, PGLYRP3, PRIMA1, PIRT, CRB3, CACNG1, ZNF223, PLA2G3, TLR5, FGF22, GPC1, KRT14, TRIM60, NADSYN1, EOLA1, CT47A4, ADAMTS12, USP4, SPRR3, WIZ, ELSPBP1, NET1, GRIN2A, C6, PCDHB13, KRTAP8-1, HAUS7, ZNF107, IQCF3, ZNF443, ZNF584, GIMAP6, KIF1A, NRXN2, TEKT4, OR4X2, RAB40B, PLA2G5, SHANK1, RRP7A, PRSS22, ZNF594, ADAD2, SNCB, CPPED1, SPPL2C, SLC15A4, OC90, FUOM
Column: pone.0173723.s006.xlsx-C_CD34_AML_A-Gene_3
Caption: **S5 Table**  dLOCKs.This file contains ten tables labeled A–J.(XLSX)  Click here for additional data file

Genes (226): ZKSCAN7, KIF4A, SLC22A3, LCN2, DVL1, SLC45A2, YTHDF1, MYH7, AEBP1, SPIB, ZNF316, ANKRD30BL, OCA2, DMBT1, SIGLEC11, SLC6A8, IGFL1, KRTAP9-1, XDH, CACNG4, HMGB4, ACOT1, ZNF563, ZNF354B, IZUMO1, ASNS, SNTG2, SCGB2B2, CCR5, FBXL12, SUDS3, BRINP2, GRK1, AHCTF1, ZNF678, RIPK4, NLRP2, LCE1B, TRIML1, OR1M1, OPN1MW, BOK, MBD3L5, DUSP8, ITIH1, AVPR2, SEC14L4, CST1, GATA5, ATMIN, DEFB119, ZNF569, CRMP1, CLPTM1L, EPPIN, PIAS2, PRSS41, UGT1A10, NPHS1, FZD10, PGLYRP2, EIF4E1B, KHDC3L, ALDH1L1, IQCF1, MXRA5, GAGE5, CHRNA10, DNAAF5, HRC, TPTE, SORD, GML, PDZK1IP1, C8orf82, OR1I1, SLC49A3, FIZ1, ZNF320, PLEKHA4, TRAPPC2B, ADAM20, S100A7, PABPC1L2B, PCDHGB7, ZNF260, THNSL2, KLK2, SLC27A5, FTCD, IHO1, ERAS, GSTA3, CTNS, OR2H2, SPATA31E1, ZNF285, ESPNL, TRIM61, SLC9A3, ZNF665, TMIE, PCDHB9, HSPA12A, AACS, TDRD12, RBM3, SPATA18, GZMM, CRYBB3, CDK10, ACSM2B, MCF2L, PRR23B, ZNF75A, SHH, NTM, NLRP9, ZNF555, UGT3A2, HEBP1, CCDC3, CLPP, RTL1, GOLGA3, LAIR2, CPA5, SPTBN5, OBP2A, KCNIP3, FATE1, VIPR1, AFAP1, FOXO4, MTRES1, KLK14, ZNF358, KCNQ3, VARS2, GPR143, CRYGN, MRFAP1L1, ZSCAN25, TRPM2, ZNF224, GMIP, CGB2, XRCC2, RAX2, CCDC13, EI24, HSBP1, FN3KRP, LINC02210-CRHR1, EPSTI1, JRK, DPH7, MAGEA9B, SPRR2D, GJB5, NONO, MTPN, EHMT1, MEF2B, C10orf53, UQCRFS1, ZNF559-ZNF177, C19orf81, ADPRHL1, RPS7, RBAK, SND1, USP11, ZNF700, TRMT44, SUN5, ZNF573, KRTAP17-1, BCORL1, KIF12, EIPR1, FYB2, ACTL8, KRTAP5-9, LAGE3, FBXL7, DNAH9, SLC25A23, ADRA2C, SSU72, GLP2R, MAGEA9, CYP2A7, SPRN, SERPINA4, ADIRF, CT47A3, TP53I3, ZNF337, EMP2, GIMAP7, CAMSAP3, CCDC166, ZSCAN5A, C1orf198, BNIP3, SLC22A11, ZNF16, POU5F1B, ZNF501, ZNF649, PLA2G2E, ZNF564, EDA, DLL1, OR9A4, OR4A47, TBC1D3, RESF1, POTEF, TDRP, FAT1, ZNF99, C10orf62, ARF5, DSCAM
Column: pone.0173723.s006.xlsx-C_CD34_AML_A-Gene_4
Caption: **S5 Table**  dLOCKs.This file contains ten tables labeled A–J.(XLSX)  Click here for additional data file

Genes (155): UGT1A8, KANSL2, CACNA1B, FAM25A, ZNF492, LTF, ZFR2, DHDH, SPATA31C1, HHATL, PLA2G2D, ZFP2, KIR2DS4, IGF2R, ZNF623, GIMAP2, GPR139, MYT1L, ARHGAP39, CABLES2, TPPP, GAGE13, DAB1, C16orf46, ZNF132, FUT2, PGLYRP4, SLC19A1, WFS1, F10, DHRS3, CLCN4, PLXNA3, CACNG5, RRP9, WDR83OS, IZUMO2, ZNF799, OR4X1, SCIMP, ZNF844, PDE6B, ARNT2, ZNF793, OR10H1, SMOC2, HRH1, NUDT19, SLC6A18, LMBR1, ARR3, CEP290, OR7D2, TMEM185A, NDUFS6, BORCS8, KRT33A, LILRA2, KLK3, GJB4, TAS2R38, CYP2A6, CT47A2, SSX3, ERICH1, ITIH3, PRKAR1B, TMEM209, ZNF514, TAF4, CRHR1, CDRT4, CYP3A4, PCDHB8, OTOS, ZSCAN5B, KLK5, MXRA8, LCE1C, TRAPPC5, KRTAP10-12, ELK1, ZNF26, VSTM1, KIAA1143, HSFX1, OR2H1, RADIL, FARP2, KRTAP4-3, BGN, KIRREL3, SGCB, ZNF418, OPCML, FOXL2NB, NLRP8, ZNF579, SERPINA5, KRT9, BRI3BP, TEX28, BAGE, ZNF695, SASH3, ZNF331, DPPA5, FANK1, S100A12, EFR3A, MIER2, HSD17B3, ZFP82, C3orf62, OLFM2, SPRR1A, ZNF225, ZNF560, C1QTNF8, ANKRD34C, RIMS3, TBC1D3L, ZNF577, PLP2, ZNF112, TRPV3, POLM, LCN9, ZNF77, SARDH, UBA2, MYBPC2, PCDHGB6, MAGEA3, CTAG2, DENND1C, TAS2R1, NHSL2, NLGN3, TERB2, ITGB1BP2, BPIFB3, DSCAM, DEFB124, H2AB3, CASP14, EPPIN-WFDC6, GAS7, ZNF660, SYNDIG1, ZNF160, ZNF517, SYT15, DPP6, MYOCD
Column: pone.0173723.s006.xlsx-C_CD34_AML_A-Gene_5
Caption: **S5 Table**  dLOCKs.This file contains ten tables labeled A–J.(XLSX)  Click here for additional data file

Genes (111): TKTL1, GPATCH1, CDC34, TMEM132B, CHFR, ZNF182, TAS1R3, ZNF136, OOEP, PIN1, F11, SSMEM1, XPNPEP2, MAGEA9B, PCP2, GPKOW, SLC6A11, MAGEA2B, ZNF669, RBM28, P2RY4, DLGAP3, MMD2, KRTAP4-2, KRT32, KRTAP5-10, PLA2G2F, MRPS2, ZNF879, LPCAT1, SHROOM2, PCDHGB5, TMEM42, GP2, GCSH, ARAF, KLK4, RDH13, WFDC10B, CT47A1, CXCR3, TFAP2C, OR4C3, CYP3A5, SBK2, SCFD2, GAGE7, CYP2B6, GNG13, SCRIB, NAA60, HAPLN4, NUCB1, ZBTB45, ZSWIM7, CAV3, ZNF497, OR10H4, FUT1, TNFRSF18, MZT2A, FAM236A, H2AB2, MRFAP1, ZNF480, PRKX, CST7, ZNF415, FCN1, COLEC11, HACL2, PXDN, MUC16, MAP2K4, ALKBH7, DEFB123, PCDHB3, ZNF30, UGT1A9, ITIH4, PDZD4, OPCML, SPRR1B, KLK6, KRTAP10-11, CTAG1A, DAPK1, JOSD2, LILRA1, TMEM233, ANGPTL6, LCE2D, BPIFB2, FAM24B, ANP32D, TCF20, SPRR2E, KLHDC8B, CYP4A22, FRMD1, IRX4, ATP5ME, NCKAP5, ADRM1, SERPINA6, PASD1, NLRP11, CACNG6, TCAIM, IGFL4, ZFP92
Column: pone.0173723.s006.xlsx-C_CD34_AML_A-Unnamed_24
Caption: **S5 Table**  dLOCKs.This file contains ten tables labeled A–J.(XLSX)  Click here for additional data file

Genes (76): SPRR2G, LCE4A, RETN, SOX8, SOX9, TMEM185A, MAS1L, GAS6, BRD9, CT47A9, SPRR2A, CYP3A7-CYP3A51P, CCNQ, CFAP107, GCNA, CFP, CYP4X1, MAPK15, SLC1A6, NLRP13, ZNF69, ZNF566, H2AB1, NMRK2, ZNF835, DACT2, SNRPN, ZNF701, KRT35, KRTAP4-5, OR1F1, SSX1, CYP2S1, LRRC3, BPIFB1, RBBP8NL, MAGEA4, ZNF705A, MBD3L1, PCDHB2, TVP23C, GAGE2C, OR10H5, UBXN10, ZNF155, GRM6, UBL4A, SSR4, UGT1A4, SOHLH1, ATP2B2, PAPOLB, PCDHGB4, MYL5, ZNF562, WFDC9, SPO11, TBC1D3C, CIMAP1D, ARC, DGAT2L6, TM6SF2, SBK3, CTAG1B, KRTAP5-11, KLK7, HTRA1, GYG2, TIMM17B, CST4, ZNF816-ZNF321P, CACNG7, FGF21, MAGEA2, OR4B1, PPP4R4
Column: pone.0173723.s006.xlsx-C_CD34_AML_A-Unnamed_27
Caption: **S5 Table**  dLOCKs.This file contains ten tables labeled A–J.(XLSX)  Click here for additional data file

Genes (50): FBXW10B, PPP1R3F, SYN1, TERT, KLK8, ZNF20, KIF4A, ATP6AP1, CUZD1, SUGP1, LCE1A, ZNF275, KCNT1, RFPL4A, ZNF630, LAMB2, CST5, WFDC8, IRX1, NCR1, KRTAP10-10, GAGE10, PCDHB1, CEP72, PUF60, BPIFB6, L1CAM, ZNF813, NOTCH3, KRT34, ZNF347, PHKG1, ZNF559-ZNF177, ZNF528, KRTAP4-4, CDH4, SPRR2F, SERPINA9, MAGEA6, SSTR5, CT47A8, RTF2, HNRNPCL4, PSCA, UGT1A5, ZNF8, MRPL54, DEFB121, PCDHGA10, MADCAM1
Column: pone.0173723.s006.xlsx-C_CD34_AML_A-Unnamed_30
Caption: **S5 Table**  dLOCKs.This file contains ten tables labeled A–J.(XLSX)  Click here for additional data file

Genes (38): CHTF18, SERPINA2, CLK4, AWAT1, PCDHGA11, UGT1A6, ADGRB1, LCE3A, OLFM1, KLK9, KRT37, KRTAP4-6, ZNF611, WTIP, MEFV, KRTAP12-1, TPM4, TMEM132C, CT47A12, ZNF491, BPIFB4, ARHGAP4, TPGS1, OR7D4, PRICKLE3, ZNF234, DLK1, PAEP, ERVMER34-1, PCDHB7, SACK1H, WFDC10A, PRAMEF1, DAPK3, EVI5L, GAGE12J, ABCD1, USP29
Column: pone.0173723.s006.xlsx-C_CD34_AML_A-Unnamed_33
Caption: **S5 Table**  dLOCKs.This file contains ten tables labeled A–J.(XLSX)  Click here for additional data file

Genes (36): ZNF816, SPACA5B, OR7G2, ZNF222, CD209, BSG, KRT36, GAGE2B, IQANK1, CT47A11, ZNF599, PCDHB6, SRPK3, PRAMEF2, AWAT2, KRTAP9-4, KIR2DL3, COL5A1, GSC, KRTAP12-3, LCE3B, ZNF625, ZNF597, MRPL45, WFDC2, TPSD1, GLT6D1, ZSCAN4, UGT1A7, RPL10, WDR45, DUSP9, IRX2, PCDHGA12, SPRR2B, MATK
Column: pone.0173723.s006.xlsx-C_CD34_AML_A-Unnamed_36
Caption: **S5 Table**  dLOCKs.This file contains ten tables labeled A–J.(XLSX)  Click here for additional data file

Genes (23): SERPINA3, KRTAP9-2, PCDHB5, MAGEA1, KRT15, ZNF286A, GAGE4, CT47A10, ZNF230, KIR2DL1, STXBP2, TIGD7, PIERCE1, SNURF, DIAPH1, ZNF468, LCE3C, OR7G3, CCDC120, AADACL4, UGT1A1, KRTAP12-2, CYP4F2
Column: pone.0173723.s006.xlsx-C_CD34_AML_A-Unnamed_39
Caption: **S5 Table**  dLOCKs.This file contains ten tables labeled A–J.(XLSX)  Click here for additional data file

Paper: PMC5354391 (part 3 of 19)
